Source: Rummagene, which extracts columns of genes from supplementary tables. Genes are given as human symbols even where the study used another organism, and not in the table's order.

Genes (9): ALPL, BGLAP, COL1A1, COL3A1, FOSL1, RPL13A, RUNX2, SP7, SPP1
Column: JISP-14-12.nxml--Gene_symbol
Caption: selected genes were designed with Primer Express software (Applied Biosystems) and are listed in **Table 1**  Primer and probes used in real time PCRSPP1COL1A1RUNX2ALPLCOL3A1BGLAPCD105FOSL1SP7RPL13A

Paper: PMC2933523
